Paper: PMC11392818
Gene lists read by software from the paper's tables and supplementary files (Rummagene). Names were converted to human gene symbols, whatever the organism studied; row order is not kept.

Column: 41556_2024_1473_MOESM4_ESM.xlsx-Sheet1-Gene_Symbol
Genes (335): ACACA ACSL3 ACTN1 ACTN4 ACTR1A AHCY AIMP1 AIMP2 AJUBA AKAP8L ANKFY1 ANKRD28 ANKRD50 ANKRD52 ANP32A APLP2 APOBEC3B APP ARCN1 ARHGEF17 ASPM ATP5F1B BAG4 BICC1 BOD1L1 CACYBP CAD CALR CALU CAND1 CAPN2 CAPRIN1 CAPZA1 CAPZA2 CAPZB CAV1 CCDC47 CCDC80 CCP110 CCT2 CCT4 CCT8 CDH2 CDH6 CEP170 CEP97 CLTC CLTCL1 CNN3 CNOT1 CNOT12 CNOT3 CNOT6 CNP COPB1 COPG1 CPD CRIP2 CRNKL1 CSNK2B CTNNA1 CTPS2 CTSA CTSB CTSZ CTTN CUL5 CYFIP1 DARS1 DCAF7 DDX27 DDX3X DHX30 DNAJA1 DNAJC10 DOCK7 DPYSL2 DPYSL3 DST EEA1 EEF1E1 EIF2B3 EIF2B4 EIF2S3 EIF3A EIF3B EIF3C EIF3D EIF3E EIF3F EIF3H EIF3I EIF3K EIF3L EIF3M EIF4G1 EPRS1 EPS15 ERP29 FAF2 FAM120A FAM91A1 FARP2 FASN FBN1 FLG FRYL FTH1 FUBP1 FYCO1 FYTTD1 GALK1 GAN GEMIN5 GFPT1 GGH GLB1 GOLGB1 GPN1 GPS1 HARS1 HDAC2 HERC2 HNRNPA3 HSP90AA1 HSP90B1 HSPA6 HSPG2 HUWE1 IARS1 IGFBP3 IGFBP7 IPO9 KANK2 KARS1 KCMF1 KHSRP KIAA1217 KPNA1 KPNA3 KPNA6 LAMC1 LARP1 LARP4B LARS1 LAS1L LGALS3BP LMTK2 LOX LOXL1 LOXL2 LRP1 LRP4 LRP8 LRRFIP1 LTBP3 LTBP4 MAGED1 MAGOHB MAP3K6 MBOAT7 MEMO1 MEX3C MIA3 MMP2 MRPL1 MRPL16 MRPL17 MRPL18 MRPL19 MRPL2 MRPL28 MRPL38 MRPL44 MRPS34 MRPS9 MTREX MYO1B MYO1E NAP1L4 NARS1 NCBP1 NEFL NEK9 NFKB2 NIPSNAP1 NME1 NOL11 NOTCH2 NUP133 NUP155 NUP88 OCIAD2 P4HA1 P4HB PACSIN2 PACSIN3 PALS1 PARP2 PDCD4 PDIA6 PDLIM7 PEX5 PGK1 PHKA2 PHKB PHKG2 PJA1 PJA2 PKP4 PLOD1 PPIA PPIB PPIL4 PPP2CB PPP2R1A PPP2R3A PPP6C PPP6R1 PPP6R2 PPP6R3 PRDX4 PRKAR1A PRMT5 PRPH PSMA3 PSMC1 PSMC4 PTCD3 PTK2 PTPN13 PTPN14 PURA PYCR1 RAB11FIP5 RANGAP1 RARS1 RBBP7 RBCK1 RCN2 RHOT1 RNF216 RNH1 RPA1 RPA2 RPN2 RPS20 RPS4Y1 RPSA RUSC2 RUVBL1 SART3 SEC13 SEC23A SEC24A SEC24B SEC24C SEC31A SENP3 SERPINH1 SET SF1 SHCBP1 SLC25A12 SLFN11 SMARCC1 SNRPB2 SNRPD1 SNTB1 SNX9 SPOCK1 SPTAN1 SPTBN2 SQSTM1 SSR4 STAU1 STRN STRN3 SUPT5H TARS1 TARS2 TARS3 TCP1 TENM3 TF TFG TFRC TGFB1I1 TGS1 THBS1 TIA1 TIMP1 TIMP2 TINAGL1 TLN1 TMX2 TRA2A TRAF2 TRIM21 TRIM28 TRIM5 TRIM9 TRIO TRIP11 TRIP13 TRIP6 TUBA1A TUBB2A TUBB2B TUBB4A TUBB6 TUBGCP4 UBA7 UBR4 UGGT1 UPF1 USP10 USP15 USP9X UTRN VCP VIM VLDLR WASF2 WDR6 WDR77 WEE1 WRNIP1 XPNPEP3 XPO1 YWHAB YWHAE YWHAG ZC3HAV1 ZNRD2

Column: 41556_2024_1473_MOESM4_ESM.xlsx-Sheet2-Gene_Symbol
Genes (77): ACIN1 AKAP17A ANKFY1 APOBEC3B AQR ARID1A BOD1L1 CAND1 CCDC80 CILP2 CIRSR CNN3 CRNKL1 DPYSL2 EEA1 EIF2S3 ERP29 ETF1 FTH1 FUBP1 FYTTD1 GALK1 GTF2I HDAC2 HNRNPA3 HNRNPH3 LAS1L LGALS3BP LRP8 LTBP3 LYZ MAGOHB MEMO1 MRPL38 MTREX NCBP1 NIPSNAP1 NME1 NOL11 NUP133 NUP88 PALS1 PBRM1 PDCD11 PDIA6 PDLIM7 PELP1 PLCG2 PPIA PRPF19 PSMC1 PTBP1 PYCR1 RBBP6 RBBP7 RCC1 RPA1 SAFB SEC24A SENP3 SF1 SMARCA5 SMARCB1 SMARCC1 SMARCC2 SNRPB2 SNRPD1 SSR4 STRN3 TF TFIP11 TIA1 TMX2 TRA2A TRIM28 YWHAE ZC3HAV1

Column: 41556_2024_1473_MOESM4_ESM.xlsx-Sheet3-Gene_Symbol
Genes (23): ACIN1 AKAP17A AQR ARID1A CILP2 CIRSR ETF1 GTF2I HNRNPH3 LYZ PBRM1 PDCD11 PELP1 PLCG2 PRPF19 PTBP1 RBBP6 RCC1 SAFB SMARCA5 SMARCB1 SMARCC2 TFIP11

Column: 41556_2024_1473_MOESM4_ESM.xlsx-Sheet4-geneID
Genes (15): CHD4 CP LYZ PDCD11 PELP1 PLCG2 PNN PRPF19 RBM8A RCC1 SAFB SMARCA5 SMARCB1 SNW1 TFIP11

Column: 41556_2024_1473_MOESM4_ESM.xlsx-Sheet7-Name_A
Genes (20): ACIN1 AQR CGAS CHD4 CP ETF1 HNRNPD HNRNPH3 NKAP PBRM1 PNN PRPF19 PTBP1 RCC1 RNPS1 SMARCB1 SMARCC2 SMARCE1 SNW1 TFIP11

Column: 41556_2024_1473_MOESM4_ESM.xlsx-Sheet7-Name_B
Genes (25): ACIN1 AKAP17A AQR ARID1A CIRSR GTF2I HNRNPD HNRNPDL HNRNPH3 LYZ NKAP PDCD11 PELP1 PNN PRPF19 PTBP1 RBBP6 RBM8A SAFB SMARCA5 SMARCB1 SMARCC2 SMARCE1 SNW1 TFIP11

Column: 41556_2024_1473_MOESM4_ESM.xlsx-Sheet8-Name_A
Genes (71): ACIN1 ANKFY1 APOBEC3B AQR CAND1 CGAS CHD4 CNN3 CP CRNKL1 DPYSL2 EEA1 EIF2S3 ERH ERP29 ETF1 FTH1 FYTTD1 GARS1 GTF2I HDAC2 HNRNPA3 HNRNPD HNRNPH3 LAS1L LDLR LGALS3BP LTF MAGOHB MRPL38 MTREX MYO10 NCBP1 NKAP NME1 NUP133 NUP88 PALS1 PBRM1 PDCD11 PDIA6 PELP1 PNN PRMT1 PRPF19 PSMC1 PTBP1 PYCR1 RBBP6 RBBP7 RBM14 RCC1 RNPS1 RPA1 RPS17 SEC24A SENP3 SF1 SMARCB1 SMARCC1 SMARCC2 SMARCE1 SNRPB2 SNRPD1 SNW1 SSR4 TF TFIP11 TIA1 TRA2A TRIM28

Column: 41556_2024_1473_MOESM4_ESM.xlsx-Sheet8-Name_B
Genes (75): ACIN1 AKAP17A ANKFY1 APOBEC3B AQR ARID1A CAND1 CHD4 CIRSR CNN3 CRNKL1 DPYSL2 EIF2S3 ERH FTH1 FUBP1 FYTTD1 GARS1 GTF2I HDAC2 HNRNPA3 HNRNPD HNRNPDL HNRNPH3 LAS1L LRP8 LTF LYZ MAGOHB MRPL38 MTREX NCBP1 NIPSNAP1 NKAP NME1 NOL11 NUP133 NUP88 PAXBP1 PBRM1 PDCD11 PDLIM7 PELP1 PNN PPIA PRMT1 PRPF19 PSMC1 PTBP1 PYCR1 RBBP6 RBBP7 RBM8A RCC1 RPA1 RPS17 SAFB SENP3 SF1 SMARCA5 SMARCB1 SMARCC1 SMARCC2 SMARCE1 SNRPB2 SNRPD1 SNW1 SSR4 TF TFIP11 TIA1 TPP2 TRA2A YWHAE ZC3HAV1

Column: 41556_2024_1473_MOESM4_ESM.xlsx-Sheet9-Name_A
Genes (374): ABRAXAS2 ACACA ACAT1 ACSL3 ACTN1 ACTN4 ACTR1A AFTPH AGO3 AGRN AHCY AHR AIMP1 AIMP2 AJUBA AKAP8L ANKFY1 ANKRD28 ANKRD44 ANKRD50 ANKRD52 ANP32A AP2A2 APLP2 APP ARCN1 ARFGAP3 ATP5F1B AXL BICC1 BOD1L1 CACYBP CAD CALR CAND1 CAPN2 CAPRIN1 CAPZA1 CAPZA2 CAPZB CAV1 CAVIN1 CCDC47 CCT2 CCT4 CCT8 CDH2 CDH6 CEP97 CGAS CLTC CLTCL1 CNN3 CNOT1 CNOT11 CNOT12 CNOT2 CNOT3 CNOT6 CNOT6L CNOT9 CNP COPB1 COPE COPG1 CPD CPSF6 CRIP2 CRNKL1 CRYBG1 CSNK2B CTNNA1 CTNNB1 CTPS1 CTPS2 CTSA CTSB CTSZ CTTN CUL5 CYFIP1 CYLD DARS1 DCAF7 DDX27 DDX3X DHCR24 DHX30 DNAJA1 DNAJC10 DOCK7 DPYSL2 DPYSL3 DST DYRK1A EEA1 EFHD2 EIF2B4 EIF2S3 EIF3A EIF3B EIF3C EIF3D EIF3E EIF3F EIF3H EIF3I EIF3K EIF3L EIF3M EIF4A2 EIF4G1 ELP1 EPRS1 EPS15 EPS15L1 ERH ERLIN1 ERP29 FAF2 FAM120A FAM91A1 FASN FBN1 FLG FRYL FTH1 GALK1 GAN GARS1 GEMIN5 GFPT1 GIGYF2 GLB1 GOLGB1 GPN1 GPS1 HARS1 HDAC2 HERC2 HGH1 HNRNPA3 HSP90AA1 HSP90B1 HSPA6 HSPG2 HUWE1 IARS1 IGFBP7 IMPDH2 IPO9 IRAK1 KANK2 KARS1 KCMF1 KIAA1217 KPNA1 KPNA3 KPNA6 LAMC1 LARP1 LARP4B LARS1 LAS1L LDLR LGALS3BP LIMD1 LMTK2 LOX LOXL1 LOXL2 LPP LRP1 LRP4 LRP8 LRRFIP1 LTBP3 LTF MACF1 MAGED1 MAGOHB MARS1 MBOAT7 MEX3C MIA3 MMP2 MRPL1 MRPL16 MRPL17 MRPL18 MRPL19 MRPL2 MRPL28 MRPL38 MRPL39 MRPL43 MRPL44 MRPS18A MRPS23 MRPS27 MRPS34 MRPS9 MTCL1 MTREX MYO10 MYO1B MYO1E NAP1L1 NAP1L4 NARS1 NCBP1 NEFL NEK9 NFKB2 NIPSNAP1 NME1 NOL11 NOTCH2 NUP133 NUP88 OCIAD2 P3H4 P4HA1 P4HB PACSIN2 PACSIN3 PALS1 PARP2 PDCD4 PDIA6 PEX5 PGK1 PHKA1 PHKA2 PHKB PHKG2 PJA1 PKP4 PLOD1 POLR2H PPIA PPIB PPP2CB PPP2R1A PPP2R3A PPP6C PPP6R1 PPP6R3 PRDX4 PRKAR1A PRMT1 PRMT5 PRPH PSD3 PSMA3 PSMC1 PSMC4 PTCD3 PTK2 PTPN13 PTPN14 PURA PYCR1 QARS1 RAB11FIP5 RACK1 RANGAP1 RARS1 RBBP7 RBCK1 RBM12B RBM14 RCN2 RDX RHOT1 RNF216 RNH1 RPA1 RPA2 RPN2 RPS17 RPS20 RPS4Y1 RPSA RUVBL1 SACK1H SART3 SDF4 SEC13 SEC16B SEC23A SEC24A SEC24B SEC24C SEC31A SENP3 SERPINH1 SET SF1 SHCBP1 SLFN11 SMARCC1 SNRPB2 SNRPD1 SNTB1 SNX9 SPTAN1 SPTBN2 SQSTM1 SSR4 STAU1 STRN STRN3 SUPT5H TARS1 TARS3 TCP1 TENM3 TF TFG TFRC TGFB1I1 THBS1 TIA1 TIMP1 TINAGL1 TLN1 TMEM33 TMX2 TOR1AIP1 TPP2 TRA2A TRAF2 TRIM21 TRIM28 TRIM5 TRIM9 TRIO TRIP11 TRIP13 TRIP6 TUBA1A TUBB2A TUBB2B TUBB4A TUBB6 TUBGCP4 TXNRD1 UBA7 UBR4 UGGT1 UNC13B UNC45A UPF1 UQCRC2 USP10 USP9X UTRN VCP VIM VLDLR WASF2 WDCP WDR6 WDR77 WEE1 WRNIP1 XPNPEP3 XPO1 YWHAB YWHAE YWHAG ZC3HAV1 ZNRD2

Column: 41556_2024_1473_MOESM4_ESM.xlsx-Sheet9-Name_B
Genes (381): ABRAXAS2 ACACA ACAT1 ACSL3 ACTN1 ACTN4 ACTR1A AFTPH AGO3 AGRN AHCY AHR AIMP1 AIMP2 AJUBA AKAP8L ANKFY1 ANKRD28 ANKRD44 ANKRD50 ANKRD52 ANP32A AP2A2 APOBEC3B APP ARCN1 ARFGAP3 ARHGEF17 ATP5F1B AXL BAG4 BICC1 BOD1L1 CACYBP CAD CALR CALU CAND1 CAPN2 CAPRIN1 CAPZA1 CAPZA2 CAPZB CAV1 CAVIN1 CCDC47 CCP110 CCT2 CCT4 CCT8 CDH6 CDK11B CEP170 CEP97 CGAS CLTC CLTCL1 CNOT1 CNOT11 CNOT12 CNOT2 CNOT3 CNOT6 CNOT6L CNOT8 CNOT9 CNP COPB1 COPE COPG1 CPSF6 CRNKL1 CSNK2B CTNNA1 CTNNB1 CTPS1 CTPS2 CTSA CTSB CTSZ CTTN CUL5 CYFIP1 CYLD DARS1 DDX27 DDX3X DHCR24 DHX30 DNAJA1 DNAJC10 DOCK7 DPYSL2 DPYSL3 DST DYRK1A EEA1 EEF1E1 EFHD2 EIF2B3 EIF2B4 EIF2S3 EIF3A EIF3B EIF3C EIF3D EIF3E EIF3F EIF3H EIF3I EIF3K EIF3L EIF3M EIF4A2 EIF4G1 ELP1 EPRS1 EPS15 EPS15L1 ERH ERLIN1 ERP29 FAF2 FAM120A FAM91A1 FARP2 FASN FLG FTH1 FUBP1 FYCO1 FYTTD1 GALK1 GAN GARS1 GEMIN5 GFPT1 GGH GIGYF2 GLB1 GOLGB1 GPN1 GPS1 HARS1 HDAC2 HERC2 HGH1 HNRNPA3 HSP90AA1 HSP90B1 HSPA6 HSPG2 IARS1 IGFBP7 IMPDH2 IPO9 IRAK1 KANK2 KARS1 KCMF1 KHSRP KIAA1217 KPNA1 KPNA3 KPNA6 LAMC1 LARP1 LARP4B LARS1 LAS1L LDLR LGALS3BP LIMD1 LMTK2 LOX LOXL1 LOXL2 LPP LRP1 LRP4 LRP8 LRRFIP1 LTBP4 LTF MACF1 MAGED1 MAGOHB MAP3K6 MARS1 MBOAT7 MEX3C MIA3 MMP2 MRPL1 MRPL16 MRPL17 MRPL18 MRPL19 MRPL2 MRPL28 MRPL38 MRPL39 MRPL43 MRPL44 MRPS18A MRPS23 MRPS27 MRPS34 MRPS9 MTCL1 MTREX MYO10 MYO1B MYO1E NAP1L1 NAP1L4 NARS1 NCBP1 NEFL NEK9 NFKB2 NIPSNAP1 NME1 NOL11 NOTCH2 NUP133 NUP155 NUP88 P4HA1 P4HB PACSIN3 PALS1 PAXBP1 PDCD4 PDIA6 PDLIM7 PEX5 PGK1 PHKA1 PHKA2 PHKB PHKG2 PJA1 PJA2 PKP4 PLOD1 POLR2H PPIA PPIB PPIL4 PPP2CB PPP2R1A PPP2R3A PPP6C PPP6R1 PPP6R2 PPP6R3 PRDX4 PRKAR1A PRMT1 PRMT5 PRPH PSMA3 PSMC1 PSMC4 PTCD3 PTK2 PTPN13 PTPN14 PURA PYCR1 QARS1 RAB11FIP5 RACK1 RANGAP1 RARS1 RBBP7 RBCK1 RBM12B RCN2 RDX RHOT1 RNH1 RPA1 RPA2 RPN2 RPS17 RPS20 RPS4Y1 RPSA RUSC2 RUVBL1 SACK1H SART3 SDF4 SEC13 SEC16A SEC16B SEC23A SEC24A SEC24B SEC24C SEC31A SENP3 SERPINH1 SET SF1 SHCBP1 SLC25A12 SLFN11 SMARCC1 SNRPB2 SNRPD1 SNX9 SPOCK1 SPTAN1 SPTBN2 SQSTM1 SSR4 STAU1 STRN STRN3 SUPT5H TARS1 TARS2 TARS3 TCP1 TENM3 TF TFRC TGFB1I1 TGS1 THBS1 TIA1 TIMP1 TIMP2 TINAGL1 TLN1 TMEM33 TOR1AIP1 TPP2 TRA2A TRAF2 TRIM21 TRIM28 TRIM5 TRIO TRIP11 TRIP13 TRIP6 TUBA1A TUBB2A TUBB2B TUBB4A TUBB6 TUBGCP4 TXNRD1 UBA7 UBR4 UGGT1 UNC45A UPF1 UQCRC2 USP10 USP15 USP9X UTRN VCP VIM VLDLR WDCP WDR6 WDR77 WEE1 WRNIP1 XPNPEP3 XPO1 YWHAB YWHAE YWHAG ZC3HAV1

Column: 41556_2024_1473_MOESM4_ESM.xlsx-Sheet23-Gene_Symbol
Genes (916): AARS1 ACACA ACADVL ACIN1 ACLY ACSL3 ACTN1 ACTN4 ACTR1A ACTR1B ADAR AFG2A AFG3L2 AGPS AHCTF1 AHCY AHNAK AIFM1 AIMP1 AIMP2 AJUBA AKAP17A AKAP8L ALB ALDH18A1 AMPD2 ANKFY1 ANKRD28 ANKRD50 ANKRD52 ANP32A ANXA2 AP1G1 AP2A1 AP2B1 AP2M1 APEH APLP2 APOBEC3B APP AQR ARCN1 ARGLU1 ARHGEF17 ARHGEF40 ARID1A ARL6IP4 ARMC8 ASPH ASPM ATAD3A ATP1A1 ATP2B4 ATP5F1A ATP5F1B ATP5F1C AURKB BAG2 BAG4 BANF1 BCLAF1 BICC1 BOD1L1 BRIX1 BUB3 C1QBP C1orf35 CACYBP CAD CALCOCO1 CALR CALU CAND1 CANX CAPN2 CAPNS1 CAPRIN1 CAPZA1 CAPZA2 CAPZB CAV1 CCDC47 CCDC80 CCN1 CCP110 CCT2 CCT3 CCT4 CCT5 CCT6A CCT6B CCT7 CCT8 CDC42 CDC5L CDH2 CDH6 CDK1 CEBPZ CENPE CEP170 CEP97 CHERP CHTOP CILP2 CIRSR CKAP4 CKAP5 CLTA CLTC CLTCL1 CNBP CNN3 CNOT1 CNOT12 CNOT3 CNOT6 CNP COL1A1 COL2A1 COL6A3 COPA COPB1 COPB2 COPG1 COPG2 COPS3 CORO1C CPD CPSF7 CRIP2 CRNKL1 CSDE1 CSE1L CSNK2B CSRP2 CTNNA1 CTNNA2 CTNND1 CTPS2 CTSA CTSB CTSZ CTTN CTTNBP2NL CTU2 CUL5 CYFIP1 DAP3 DARS1 DCAF7 DCD DDB1 DDOST DDX1 DDX17 DDX18 DDX21 DDX23 DDX27 DDX39B DDX3X DDX41 DDX46 DDX47 DDX5 DDX50 DHCR7 DHX15 DHX30 DHX35 DHX9 DKC1 DLST DNAJA1 DNAJA2 DNAJA3 DNAJB11 DNAJB6 DNAJB8 DNAJC10 DNMBP DOCK7 DPP4 DPYSL2 DPYSL3 DRG1 DST DYNC1H1 EBNA1BP2 EEA1 EEF1A1 EEF1E1 EEF1G EEF2 EFTUD2 EIF2B3 EIF2B4 EIF2B5 EIF2S3 EIF3A EIF3B EIF3C EIF3D EIF3E EIF3F EIF3H EIF3I EIF3K EIF3L EIF3M EIF4A1 EIF4A3 EIF4G1 ELAVL1 EMD ENO1 EPHA2 EPRS1 EPS15 ERLIN2 ERP29 ETF1 EWSR1 EXOC2 EXOSC4 EZR FAF2 FAM120A FAM133B FAM91A1 FARP2 FARSB FASN FAU FBN1 FCF1 FCSK FGD5 FHL1 FHL2 FHL3 FIP1L1 FKBP4 FKBP8 FLG FLII FLNA FLNB FLNC FLOT1 FLOT2 FRAS1 FRYL FTH1 FTSJ3 FUBP1 FUS FXR1 FYCO1 FYTTD1 G3BP1 GALK1 GAN GANAB GAPDH GBE1 GEMIN5 GFPT1 GGCX GGH GLB1 GLUD1 GNAI2 GNB1 GNL3 GOLGB1 GPN1 GPS1 GPX8 GTF2I GTF2IRD1 H1-0 H1-10 H1-2 H1-3 H1-4 H1-5 H2AC1 H2AC20 H2AC21 H2AC25 H2AZ2 H2BC18 H2BC21 HADHB HARS1 HBS1L HDAC2 HDLBP HEATR1 HEATR5B HELLS HERC2 HK1 HMMR HNRNPA0 HNRNPA2B1 HNRNPA3 HNRNPC HNRNPF HNRNPH1 HNRNPH2 HNRNPH3 HNRNPK HNRNPL HNRNPM HNRNPR HNRNPU HNRNPUL1 HNRNPUL2 HP1BP3 HPS3 HRNR HSD17B10 HSD17B12 HSP90AA1 HSP90AB1 HSP90B1 HSPA12A HSPA5 HSPA6 HSPA8 HSPA9 HSPB1 HSPD1 HSPE1-MOB4 HSPG2 HSPH1 HUWE1 HYOU1 IARS1 ICAM1 IDH2 IGF2BP2 IGF2BP3 IGFBP3 IGFBP7 IK ILF2 ILF3 IPO7 IPO9 IQGAP1 IRS2 ITGAV ITPR3 JUP KANK2 KARS1 KCMF1 KHDRBS1 KHSRP KIAA1217 KIF11 KIF5B KPNA1 KPNA2 KPNA3 KPNA4 KPNA5 KPNA6 KPNB1 KRR1 LAMB2 LAMC1 LARP1 LARP4B LARS1 LAS1L LASP1 LDHA LEMD2 LGALS1 LGALS3BP LIMA1 LIN7C LMNA LMNB1 LMNB2 LMTK2 LOX LOXL1 LOXL2 LPCAT1 LPXN LRP1 LRP4 LRP8 LRPPRC LRRC59 LRRFIP1 LTBP3 LTBP4 LUC7L LUC7L2 LUC7L3 LYZ MACROH2A1 MAGEB16 MAGED1 MAGED2 MAGOHB MALT1 MAP1B MAP1S MAP3K5 MAP3K6 MAP4 MBOAT7 MEMO1 MEX3C MFAP1 MIA3 MID1 MKI67 MMP14 MMP2 MOV10 MRPL1 MRPL11 MRPL13 MRPL16 MRPL17 MRPL18 MRPL19 MRPL2 MRPL24 MRPL28 MRPL37 MRPL38 MRPL41 MRPL44 MRPS22 MRPS34 MRPS35 MRPS5 MRPS9 MSN MT-CO2 MTHFD1 MTMR3 MTREX MVP MYH10 MYH11 MYH9 MYL6 MYO1B MYO1C MYO1D MYO1E MYO5B NAA15 NAP1L4 NARS1 NAT10 NCBP1 NCKAP1 NDE1 NDUFS3 NEFL NEK9 NFKB2 NID2 NIPSNAP1 NME1 NOC2L NOL11 NONO NOP2 NOP56 NOP58 NOTCH2 NPM1 NRP2 NT5E NTPCR NUCLEOLIN NUP107 NUP133 NUP155 NUP205 NUP88 OASL OAT OCIAD2 OSTC P4HA1 P4HA2 P4HB PABPC4 PACSIN2 PACSIN3 PAFAH1B3 PALS1 PARP1 PARP2 PARP4 PARVA PBRM1 PCBP1 PCBP2 PCMT1 PCMTD1 PCNA PDCD11 PDCD4 PDIA3 PDIA4 PDIA6 PDLIM5 PDLIM7 PELP1 PEX5 PFKP PFN1 PGK1 PHF5A PHKA2 PHKB PHKG2 PIP PJA1 PJA2 PKM PKP4 PLBD2 PLCG2 PLEC PLOD1 PLOD2 PLOD3 PLS1 PML POLR2B POP1 PPIA PPIB PPIG PPIL4 PPP2CB PPP2R1A PPP2R3A PPP6C PPP6R1 PPP6R2 PPP6R3 PRDX1 PRDX2 PRDX4 PRKAR1A PRKCSH PRKDC PRKRA PRMT5 PRP4K PRPF19 PRPF38A PRPF39 PRPF40A PRPF6 PRPF8 PRPH PSIP1 PSMA1 PSMA3 PSMB6 PSMC1 PSMC2 PSMC3 PSMC4 PSMC6 PSMD11 PSMD13 PSMD14 PSMD2 PSMD3 PTBP1 PTCD3 PTK2 PTPN13 PTPN14 PURA PXN PYCR1 QPCTL QSOX1 RAB11FIP5 RAC2 RAI14 RALA RALY RAN RANBP2 RANGAP1 RARS1 RBBP6 RBBP7 RBCK1 RBM17 RBM25 RBM28 RBM39 RBMX RCC1 RCL1 RCN1 RCN2 RHOT1 RHOT2 RIN1 RIPK4 RNF213 RNF216 RNF31 RNH1 RNMT RP9 RPA1 RPA2 RPAP1 RPL10 RPL10A RPL11 RPL12 RPL13 RPL13A RPL14 RPL15 RPL18 RPL19 RPL21 RPL23 RPL24 RPL26 RPL27 RPL28 RPL3 RPL34 RPL35 RPL35A RPL36 RPL36AL RPL37A RPL38 RPL4 RPL6 RPL7 RPL7A RPL9 RPLP0 RPLP1 RPLP2 RPN1 RPN2 RPS10 RPS11 RPS12 RPS13 RPS15A RPS16 RPS18 RPS19 RPS20 RPS23 RPS25 RPS27 RPS27A RPS28 RPS3 RPS3A RPS4X RPS4Y1 RPS6 RPS7 RPS8 RPS9 RPSA RRP9 RSL1D1 RSRC2 RSU1 RUSC2 RUVBL1 RUVBL2 SAFB SAFB2 SAP18 SARM1 SART1 SART3 SCRIB SCYL1 SDCBP SEC13 SEC16A SEC22B SEC23A SEC23B SEC24A SEC24B SEC24C SEC31A SEC61A1 SEC61B SENP3 SEPTIN9 SERBP1 SERPINH1 SET SF1 SF3A1 SF3A3 SF3B1 SF3B2 SF3B3 SFPQ SFXN3 SH3BP4 SHCBP1 SHMT1 SHMT2 SKIC2 SLC16A1 SLC16A3 SLC1A5 SLC25A1 SLC25A11 SLC25A12 SLC25A13 SLC25A3 SLC25A5 SLC25A6 SLC2A1 SLC7A5 SLFN11 SMARCA2 SMARCA4 SMARCA5 SMARCB1 SMARCC1 SMARCC2 SMC1A SMC3 SMU1 SND1 SNRNP200 SNRNP70 SNRPA SNRPA1 SNRPB SNRPB2 SNRPD1 SNRPD2 SNRPD3 SNRPE SNRPF SNTB1 SNTB2 SNX9 SON SPATS2L SPOCK1 SPTAN1 SPTBN1 SPTBN2 SQSTM1 SRP68 SRP72 SRRM1 SRRM2 SRSF1 SRSF11 SRSF5 SRSF7 SSB SSBP1 SSR4 SSRP1 STAT1 STAU1 STRAP STRN STRN3 STT3A SUB1 SUPT16H SUPT5H SYNCRIP SYNM SYNPO SYNRG TAF15 TAF2 TARS1 TARS2 TARS3 TCOF1 TCP1 TENM3 TES TEX10 TF TFG TFIP11 TFRC TGFB1I1 TGFBI TGM2 TGS1 THBS1 THRAP3 TIA1 TIAL1 TIMM50 TIMP1 TIMP2 TINAGL1 TKT TLN1 TLR6 TMX2 TNPO1 TOP2A TOP2B TPI1 TPM1 TPM3 TRA2A TRA2B TRAF2 TRIM21 TRIM25 TRIM28 TRIM37 TRIM5 TRIM9 TRIO TRIP11 TRIP13 TRIP6 TRMT1 TSSK6 TUBA1A TUBA1C TUBA4A TUBAL3 TUBB TUBB2A TUBB2B TUBB3 TUBB4A TUBB4B TUBB6 TUBGCP4 TUFM TXNDC5 U2AF2 U2SURP UBA1 UBA7 UBAP2L UBR4 UBR5 UGGT1 UGT1A6 UPF1 USO1 USP10 USP15 USP9X UTRN VCP VDAC2 VIM VLDLR WASF2 WDHD1 WDR18 WDR6 WDR77 WEE1 WRNIP1 XAB2 XPNPEP3 XPO1 XRCC5 XRCC6 YBX1 YTHDF1 YTHDF2 YTHDF3 YWHAB YWHAE YWHAG YWHAH YWHAQ YWHAZ ZC3H18 ZC3HAV1 ZCCHC17 ZNF326 ZNF638 ZNRD2 ZYX

Column: 41556_2024_1473_MOESM6_ESM.xlsx-Sheet10-Gene_Symbol; 41556_2024_1473_MOESM6_ESM.xlsx-Sheet22-Gene_Symbol
Genes (79): AFP AHSG ALB AMBP ANKFY1 ANO6 ANTXR2 APOD APOH ATAD2 AURKB C1orf116 CDK2 CGAS CHML CNTNAP1 COL6A3 CTHRC1 DIAPH3 DUT F11R F2 F5 FANCD2 FANCI GAS2L3 GINS3 GINS4 GLS GPRIN1 GPX3 GXYLT1 H2AC21 HAVCR1 HGF HLTF HMGA2 KCTD12 KIAA1143 KMO KNG1 LIMS1 MAMDC2 MARCKSL1 MBD3 MCM2 MCM3 MCM4 MCM5 MCM6 MCM7 MDC1 METTL9 MEX3D MSL1 MTUS1 NAA40 NT5E NUCKS1 PKP2 PRODH SAPCD2 SCD SDC1 SERPINE1 SLC2A3 SLC6A6 SYK TDG TK1 TMEM245 TOP2A TTR UHRF1 UIMC1 VTN WDHD1 WIPF1 ZHX2

Column: 41556_2024_1473_MOESM6_ESM.xlsx-Sheet13-Name_A
Genes (42): AFP AHSG ALB ATAD2 AURKB CDK2 CGAS COL6A3 DUT F11R F2 FANCD2 FANCI FOXO3 GAS2L3 GINS3 GLS GPCPD1 GPRIN1 H2AC21 HGF HLTF KCTD12 KIAA1143 KNG1 MAMDC2 MBD3 MCM2 MCM3 MCM4 MCM5 MCM6 MCM7 MSL1 NUCKS1 SDC1 SERPINE1 SYK TOP2A UHRF1 UIMC1 WDHD1

Column: 41556_2024_1473_MOESM6_ESM.xlsx-Sheet13-Name_B
Genes (46): AMBP ANKFY1 APOD ATAD2 AURKB COL6A3 DIAPH3 DUT F2 F5 FANCD2 FANCI FOXO3 FOXO3B GINS3 GINS4 GPCPD1 H2AC21 HGF KNG1 MARCKSL1 MBD3 MCM2 MCM3 MCM4 MCM5 MCM6 MCM7 MDC1 MTUS1 NAA40 NT5E NUCKS1 PKP2 SDC1 SERPINE1 SLC2A3 SYK TK1 TOP2A TTR UHRF1 UIMC1 VTN WIPF1 ZHX2

Column: 41556_2024_1473_MOESM9_ESM.xlsx-Sheet1-Primers_for_qPCR_analysis
Genes (11): GINS3 GINS4 GLS GLS2 ISG15 MCM2 MCM3 MCM4 MCM5 MCM6 MCM7

Column: 41556_2024_1473_MOESM10_ESM.pdf-5-Unnamed_0
Genes (5): CDC45 MCM3 MCM5 MCM7 SERPINE1
